Paper: PMC13662322
Source: Rummagene, which extracts columns of genes from supplementary tables. Genes are given as human symbols even where the study used another organism, and not in the table's order.

Column: sj-docx-1-alr-10.1177_25424823261483598.docx-8-From
Genes (9): CCDC150 CD226 CEACAM1 DEPDC1 E2F7 EFEMP1 EGFR GZMB HLA-A

Column: sj-docx-1-alr-10.1177_25424823261483598.docx-8-To
Genes (10): CEACAM1 E2F7 EGFR ELN GZMB HLA-A ITK LILRB2 NEIL3 ZNF367

Column: sj-docx-1-alr-10.1177_25424823261483598.docx-9-Gene
Genes (15): BCAN CCDC150 CD226 CEACAM1 DEPDC1 E2F7 EFEMP1 EGFR ELN GZMB HLA-A ITK LILRB2 NEIL3 ZNF367
